Gene lists read by software from the paper's tables and supplementary files (Rummagene). Names were converted to human gene symbols, whatever the organism studied; row order is not kept.

Genes (15): BAG6 DDIT3 PCNA HSD3B1 ODF1 CYP51A1 HSPA5 TJP1 AKAP4 FDPS CDKN1B SREBF2 BAX SRSF1 UBL4A
Column: CPR-55-e13281-s001.docx-2-Antibody
Caption: Lipofectamine™ RNAiMAX Transfection Reagent (13778150, Thermo Scientific). The related sequences are described in Table **S2**  Figure S1 Representative images of the five spermatogenic stages in WT murine testes. The stages of seminiferous epithelium are divided into five groups based on the type of spermatids and the shape of acrosomes in PNA stained testicular sections including I, II‐III, IV‐VI, VII‐VIII and IX‐XI. Figure S2 Proteomic analysis of the testes from 8‐week‐old KO and WT mice. (A) Summary of identified peptides and proteins from mass spectrometric data processed using Maxquant search engine (v.1.5.2.8). (B) Principal component analysis of proteomic sequencing data by R script. (C) Volcano plot of differentially expressed proteins between WT and KO mice. Proteins were filtered with threshold value of expression fold change >1.2 and P < 0.05 as the threshold values. (D) Cellular component terms annotated by InterProScan from down‐regulated proteins in KO mice. (E) Molecular function of down‐regulated proteins in KO mice. (F) Molecular function annotated by InterProScan from up‐regulated proteins in KO mice. (G) Protein domain analysis of all differentially expressed proteins performed by InterProScan. Q1–Q4 were clustered by protein expression fold changes. Q1: <0.769; 0.769 < Q2 < 0.833; 1.2 < Q3 < 1.3; Q4 > 1.3. The filled colour in bar represents −log10(P value) of each domain. Figure S3 Deletion of Bag6 exon24 destroys the integrity of blood‐testis barrier in 8‐week‐old mice. (A) Immunofluorescence assay of TJP1. (B) Immunofluorescence assay of β‐Catenin. (C) Immunofluorescence assay of Occludin. (D) Western blot analysis of BTB‐associated proteins (TJP1, β‐Catenin and Occludin) and cytoskeletal protein (α‐Tubulin) in WT and KO mice. (E) Immunofluorescence assay of α‐Tubulin. (F) The biotin‐trace assay was performed to show the BTB integrity of WT and KO testes. Biotin was visualized by FITC‐streptravidin (green fluorescence). In murine testes treated with CdCl2, an environmental toxicant known to induce irreversible BTB disruption, biotin readily diffused into the seminiferous epithelium behind the BTB. (G) The semi‐quantitation of the extent of BTB damage (the distance travelled by biotin in the tubule (DBiotin) divided by the radius of the same tubule (DRadius)), n = 3. TJP1 (red), β‐Catenin (red), Occludin (red) and α‐Tubulin (green) were respectively labelled with fluorescent secondary antibody, and nuclei (blue) were labelled with DAPI. Testes were collected from 8‐week‐old mice. Scale bar = 20 μm (A–C, E), or 50 μm (F). Figure S4 Immunofluorescence of WT1 in WT and KO testes. (A) Immunofluorescence of WT1 in 4‐week‐old WT and KO testes. Scale bar = 20 μm. (B) Statistical results of WT1 in each seminiferous tubule of 4‐week‐old WT and KO testes. (C) Immunofluorescence of WT1 in 8‐week‐old WT and KO testes. Scale bar = 50 μm. (D) Statistical results of WT1 in each seminiferous tubule of 8‐week‐old WT and KO testes. Fifty se [...]

Paper: PMC9251057
